Paper: PMC11616024
Source: Rummagene, which extracts columns of genes from supplementary tables. Genes are given as human symbols even where the study used another organism, and not in the table's order.

Column: mmc1.docx-0-Gene_Symbol
Genes (57): L3MBTL4, CXCL12, PCDH9, TCF4, HIC1, SFRP5, NTRK3, CTNNA2, RUNX3, GATA5, CHST10, AKR1B1, MCC, TSLP, MLH1, PRDM2, SYNM, ZBTB16, ALPL, CHFR, RARB, EYA4, APC, GPC5, THBD, CYGB, PRKCB, PDLIM4, SPTBN1, FOXD3, FAT4, EPB41L3, PAX6, SCUBE2, NFATC1, ASCL1, ERBB4, GALR1, EBF3, BASP1, KL, SLC5A8, PRICKLE1, RNF180, SHISA3, PCDHGC3, NDRG4, CHD5, PRKAA2, LRRC4, ALDH1A2, HOMER2, CBFA2T3, RPS6KA2, IKZF1, RPRM, SOX7
